Paper: PMC6259838
Gene lists read by software from the paper's tables and supplementary files (Rummagene). Names were converted to human gene symbols, whatever the organism studied; row order is not kept.

Column: molecules-16-02375.nxml--Up-Regulated_by_PAC_Treatment
Caption: validate specific apoptotic markers utilizing real time PCR as described in the methods section. **Table 2**  Apoptotic associated genes validated by real-time PCR as up- or down-regulated in NCI-H460 cells following PAC treatmentGeneBCL2L10BIDDFFAMCL1TNFTNFRSF10ATNFRSF25TNFSF7TP73TRADDTRAF3BAG4XIAPBFARBNIP2BNIP3LCARD8CASP3CASP4CRADDLTBRTNFS8TP53BP2
Genes (22): BAG4, BCL2L10, BFAR, BID, BNIP2, BNIP3L, CARD8, CASP3, CASP4, CD70, CRADD, DFFA, LTBR, MCL1, TNF, TNFRSF10A, TNFRSF25, TP53BP2, TP73, TRADD, TRAF3, XIAP
